Paper: PMC7340335
Source: Rummagene, which extracts columns of genes from supplementary tables. Genes are given as human symbols even where the study used another organism, and not in the table's order.

Column: v1.xml-TABLE_2-Δ_in_Abundance_of_Gene_mRNA
Genes (17): ACTC1, ADCY5, ADRA1A, ADRB1, ATP2A2, CASQ2, CTF1, MYH6, MYL2, MYL3, MYL4, NPPA, NPPB, PLN, RYR2, TNNI3, TNNT2
